Paper: PMC8415367
Gene lists read by software from the paper's tables and supplementary files (Rummagene). Names were converted to human gene symbols, whatever the organism studied; row order is not kept.

Column: supp_gr.275133.120_Supplemental_Table_S8.xls-Supplemental_Table_S8-assoc_gene_x
Caption: Supplemental Material
Genes (436): SMPD1, RALYL, DNASE1, NT5C2, CACNA1D, NCOR1, DYDC2, GPR173, CXXC5, ST3GAL1, ZNF283, PTPN18, NLN, CRK, RAD1, LAS1L, ZSCAN25, NOLC1, SMIM13, SERPINE2, LHPP, RNF157, RPS6KA3, ZNF789, CDC42, SLC2A6, FGF9, TRMT9B, SPMIP5, PIGX, MZT2A, PEX6, RPS6KL1, EEF1D, UCN, STARD10, PEAK1, SNRNP35, DCUN1D4, ZBTB25, PPP4R1, STX10, CHRM3, RAP1A, ALG3, KPNA6, ZSCAN21, PRPH2, FOXN3, GALNT13, ZNF415, RTN4, DAXX, MAPK13, KIAA1755, CEP44, GANAB, GBA1, ELFN1, GPR161, KIF3C, TMEM230, MAP2K4, SF3B3, WWC1, DAB2IP, CNTN1, SHROOM2, RPL7L1, HBS1L, SLC33A1, GNB1, ENTR1, GAPVD1, NEK11, PUM1, VSIG10, LRRC14, NT5C3B, ZNF273, TMEM9, SPATA7, RNF24, PTPN5, SFXN5, GPR45, TMEM163, MARK1, PAK2, PUM2, GIPC1, DDB2, MRPS33, FKBP8, MBLAC1, ENAH, ZNF785, MKKS, ARMCX4, MOK, TMEM116, RUVBL2, TMEM125, ZNF34, JUND, NR2C2, HINFP, COPS7B, ARHGEF4, AHI1, STAU1, CHLSN, NQO2, NETO2, SH2B1, AIM2, PLEKHA1, NUBP2, DPYS, C12orf76, OAT, FIZ1, SDF2, SLCO1A2, INTS12, GNAI2, TNIP1, HDAC5, CARHSP1, DOP1B, CDC25B, THRA, ADI1, PRKCSH, CLDND1, RPAIN, COQ8A, IMPDH1, BAALC, DNAJC24, ZNF691, DDRGK1, RBP1, PEX11G, CDC42SE2, NOL3, PANK2, ASTN2, PHACTR4, NOSIP, RPS28, PLEKHA8, DNAJC4, ARHGEF15, CEP89, VPS53, ALDH1A1, EIF4E1B, COMMD7, PPP1R9B, CLDN11, GTF2I, GASK1B, CEP57L1, ACSL6, CTPS2, EPM2A, SORBS1, ELMOD3, FARSA, ACVR1, SRC, COL16A1, DHX32, SLC35G1, LIPA, EPN1, C16orf46, ASPSCR1, INPP1, TMEM268, RAB15, DNAL1, LETM2, TMBIM1, SEMA4D, PLCG1, RSAD1, PTK2B, AIMP1, APC, ZBTB46, MYL3, TMEM160, SQSTM1, CTSB, METTL21A, TINF2, FAM174B, BCAP29, RPSA2, MVD, LY6H, NDUFAF6, CTSA, WTIP, SLC35E2B, NIM1K, ANKRD10, ANKRD24, FAM171A1, MEIS3, ACTR8, NOXO1, SCRN1, RAD52, AMN1, EPN2, NACC1, MRPS22, ZHX3, CDKL1, C4orf50, RNF121, HSPA12A, GSDMB, RCBTB1, SCMH1, HSD17B1, PHF7, NPL, MRM2, UPP2, EFNB3, TBC1D17, BCAN, EIPR1, AZIN1, APTX, CYB5D2, GTPBP3, DRC8, LRRN2, NUCB2, PTPRM, DCAF1, CAPN12, TLE1, SLC39A8, CCDC124, EPB41L1, CRYBB1, ECHDC2, DCAKD, CTIF, PPP1R16A, KANSL3, C2orf80, MLLT11, TRAF3, FBXW7, EPHA10, STRBP, PHACTR3, MARCHF6, KIAA1549L, GPKOW, COLGALT1, MACF1, TPCN1, RPL30, WHAMM, WDPCP, TAB2, COL4A5, ANKLE2, ZNF195, PLAAT1, HNRNPA1L2, KIF3A, STRN4, NDUFB7, MTO1, TMEM130, ZNF324, INPP5F, TRAK1, ZNF550, LCP2, SERGEF, CCDC107, BTRC, PCM1, GAL3ST1, DLGAP4, SRRM2, CYRIB, BCLAF3, CX3CR1, SPC24, KXD1, ANXA7, LMBR1, PLK1, RMDN1, MFSD6, TNKS, NUS1, ANKRD54, HMOX2, IFT172, MSRA, ABR, RHBDD3, CHPT1, CAND2, BMP7, GLS2, TARS3, DYSF, DAB1, ALG14, MAP6D1, PDIA6, REX1BD, SMARCA4, INO80C, ABHD17B, NCALD, MAPK9, TAF13, ADA2, LDAF1, TMEM63A, BCAT2, PHETA1, SUSD4, PELI3, DCN, YJU2B, SNAP47, ADAR, UBE2D4, UGGT1, SPTBN2, KCNH1, ST3GAL5, ANKH, TADA2A, FOXK1, TCEANC, PDE10A, JDP2, NIPSNAP3B, BTBD16, LST1, ZNF875, SCNN1D, DYNLRB2, AMZ2, SIPA1L1, ASIC3, R3HCC1L, WWP1, AGO4, SPG7, PHF11, OSBPL1A, VRK3, CGREF1, CALHM2, ZNF845, ZRANB1, TMEM179B, ZNF317, MGAT3, FBXO42, DDX23, KCNAB2, HUNK, BTBD1, STK32A, POU6F1, NARF, POLK, ZNF329, ZNF783, PLEKHA4, LRRC42, HSPB7, IWS1, TTLL1, TMEM177, EXOSC10, STX4, AP3M2, SPAG9, NFATC2IP, ZSCAN31, CEP72, IGFBP2, ADAMTS13, BLVRA, PAPOLA, MEAK7, RIMKLB, SUGP2, TAFA1, TMEM70, ANAPC7, MICAL3, BMAL2, NCAN, NSD2, GGCT, TMEM109, KLHL22, UBXN6, MBD1, IFT122, ZSWIM8, ZFP90, HEMK1, PREX1, STARD3NL, OGA, RNF115, RAMP3, DDX27, KANSL1L, UBQLN4, TOR1AIP2, PPP3CB, CELF6, LPXN, GRM3

Column: supp_gr.275133.120_Supplemental_Table_S8.xls-Supplemental_Table_S8-gene_id_BS; supp_gr.275133.120_Supplemental_Table_S8.xls-Supplemental_Table_S8-gene_id_CM
Caption: Supplemental Material
Genes (430): EPB41L1, EPN1, ARHGEF4, GPR161, OSBPL1A, ZNF789, KLHL22, GNAI2, LETM2, ELFN1, ZNF550, TMEM9, RMDN1, CAPN12, GPR45, C2orf80, SHROOM2, COQ8A, SRRM2, ACTR8, HUNK, CAND2, SLC35G1, NQO2, CCDC107, GASK1B, STAU1, HBS1L, ZNF691, NDUFAF6, NOSIP, DYDC2, DDRGK1, TMEM268, CTPS2, RTN4, CHLSN, TINF2, MRPS33, LRRN2, TMEM160, TRAF3, ZHX3, JDP2, CTSB, DDX27, TRMT9B, AMN1, DCAKD, SERPINE2, ADI1, ZBTB25, AGO4, FOXN3, LRRC14, DNASE1, AIM2, TCEANC, NR2C2, FBXW7, SDF2, EFNB3, ZRANB1, PLK1, CLDN11, BCAP29, WTIP, STARD3NL, TBC1D17, ADAR, HEMK1, NIM1K, STX10, EEF1D, GTPBP3, PTPN5, CNTN1, FGF9, ZSCAN25, GAPVD1, CLDND1, ZNF783, CEP44, CGREF1, CRYBB1, TAFA1, PREX1, PRKCSH, SLC33A1, RNF24, CTSA, NT5C2, UBXN6, HSPB7, NFATC2IP, COLGALT1, DAXX, LPXN, UBE2D4, GNB1, KANSL1L, ANAPC7, TNKS, DCUN1D4, REX1BD, RPL7L1, C16orf46, RALYL, CYRIB, HNRNPA1L2, COL4A5, ZNF34, OGA, NOL3, CDC42SE2, CDC25B, CDC42, ECHDC2, GPR173, ANXA7, MGAT3, NDUFB7, SCRN1, PEX11G, TMEM230, SUGP2, IFT172, ENTR1, PTPRM, GIPC1, EPM2A, CYB5D2, NT5C3B, SMARCA4, RIMKLB, DYNLRB2, INTS12, IMPDH1, ALDH1A1, AZIN1, WHAMM, STRBP, RAP1A, SLCO1A2, COL16A1, EIF4E1B, PEAK1, CEP72, FOXK1, TMEM177, PLEKHA4, SERGEF, ZNF875, KIF3C, EPHA10, C12orf76, CEP57L1, SEMA4D, GRM3, NEK11, ELMOD3, SPMIP5, MARCHF6, FAM174B, KPNA6, MARK1, YJU2B, UPP2, FAM171A1, AIMP1, COMMD7, UCN, PPP4R1, CHRM3, SORBS1, ADAMTS13, LY6H, PPP1R16A, HMOX2, PHF11, WDPCP, RAD1, RCBTB1, DDB2, WWC1, HSPA12A, MSRA, LAS1L, BMP7, ACVR1, STX4, LMBR1, NUBP2, OAT, ASPSCR1, PDIA6, LDAF1, ANKRD24, WWP1, MEAK7, SCMH1, BTRC, SPAG9, PTK2B, CCDC124, ALG3, ZNF329, RNF121, ZSWIM8, NLN, SMPD1, GSDMB, PELI3, KCNAB2, DYSF, NCOR1, TPCN1, ASTN2, DAB1, AHI1, SLC2A6, LRRC42, SIPA1L1, BMAL2, PDE10A, RUVBL2, NACC1, NIPSNAP3B, DAB2IP, ENAH, HDAC5, BCAT2, ABHD17B, POLK, KIAA1755, BCAN, RSAD1, RAD52, TMEM109, STRN4, ADA2, SF3B3, TTLL1, EPN2, MBLAC1, ZNF415, RAMP3, HINFP, TMEM70, KANSL3, R3HCC1L, GBA1, CACNA1D, ZNF195, UBQLN4, DNAJC4, BTBD16, RPS28, BTBD1, SRC, PRPH2, ARHGEF15, TMEM163, PHACTR4, NCAN, RHBDD3, SMIM13, PAPOLA, ZSCAN31, RNF157, GGCT, TOR1AIP2, KXD1, PPP1R9B, ANKLE2, TRAK1, PHETA1, CXXC5, GANAB, ANKRD54, CRK, TMEM125, DNAL1, GPKOW, TLE1, CEP89, DHX32, MAP2K4, TNIP1, SH2B1, RBP1, MFSD6, CDKL1, DCAF1, NPL, MICAL3, ARMCX4, INO80C, RPAIN, ZNF845, TMEM130, METTL21A, POU6F1, ACSL6, DLGAP4, TMEM179B, NUCB2, NSD2, ZNF324, APTX, ST3GAL5, STK32A, ZFP90, RPL30, CHPT1, MYL3, FIZ1, SPC24, ANKH, NOXO1, NARF, NUS1, MLLT11, GLS2, IFT122, ZSCAN21, SFXN5, SPATA7, NCALD, PLEKHA8, SLC39A8, EXOSC10, SCNN1D, DPYS, CALHM2, PAK2, PUM2, FBXO42, MEIS3, LST1, TAB2, PHF7, PPP3CB, COPS7B, PLCG1, C4orf50, VRK3, RPS6KA3, TAF13, DDX23, PCM1, ZNF283, STARD10, ZNF317, BLVRA, PHACTR3, INPP1, VPS53, RAB15, DNAJC24, PANK2, TARS3, PTPN18, SPG7, AMZ2, EIPR1, LCP2, KIAA1549L, MAP6D1, MBD1, MKKS, TMEM63A, TMBIM1, PIGX, GALNT13, ALG14, BAALC, DOP1B, SNRNP35, VSIG10, NETO2, CARHSP1, TMEM116, APC, HSD17B1, FARSA, ZNF785, GAL3ST1, SPTBN2, ZBTB46, KCNH1, LHPP, JUND, ST3GAL1, KIF3A, PLEKHA1, MTO1, BCLAF3, DRC8, INPP5F, PLAAT1, ANKRD10, MACF1, SNAP47, AP3M2, PUM1, NOLC1, ZNF273, CX3CR1, THRA, MVD, IGFBP2, CTIF, MRPS22, SUSD4, ASIC3, UGGT1, MRM2, IWS1, MOK, MAPK13, ABR, DCN, MAPK9, PEX6, LIPA, FKBP8, RPS6KL1, SQSTM1, MZT2A

Column: supp_gr.275133.120_Supplemental_Table_S8.xls-Supplemental_Table_S8-Gene_stable_ID
Caption: Supplemental Material
Genes (131): LRRC14, CYRIB, NETO2, SCMH1, TRAF3, MGAT3, OAT, HUNK, LST1, ZNF317, ZNF691, SCRN1, MBD1, HBS1L, DYNLRB2, PDE10A, CTSA, HEMK1, ABCB9, SRRM2, COL16A1, ADA2, NUBP2, ST3GAL1, CDC25B, RPAIN, CGREF1, ZSCAN31, SLCO1A2, DNAL1, STK32A, CCDC124, BTBD16, PANK2, DYSF, FBXW7, SPTBN2, PTPN18, BMAL2, YJU2B, NOL3, CACNA1D, CXXC5, GPR161, GNAI2, CX3CR1, SORBS1, ALDH1A1, PHF11, THRA, ADAR, CYB5D2, IFT122, CDKL1, TCEANC, AP3M2, TMEM9, RPS6KA3, ARHGEF4, PSMA6, GTPBP3, CRK, TMEM70, LPXN, GAL3ST1, RAP1A, ARHGEF15, CTPS2, MBLAC1, PEAK1, GASK1B, RIMKLB, TPCN1, DCN, NPL, EPB41L1, HINFP, TMBIM1, SEMA4D, PLEKHA4, INO80C, FKBP8, ASPSCR1, SUGP2, SNRNP35, MTO1, KLHL22, ASTN2, MZT2A, GSDMB, DAB2IP, NOSIP, NARF, DPYS, VRK3, MACF1, EIF4E1B, APTX, COMMD7, KANSL3, LHPP, RAB15, EPHA10, COL4A5, PHYHD1, NQO2, MRPS33, HSPB7, EEF1D, DNAJC4, ZNF415, SCNN1D, LIPA, MAP2K4, PTPRM, ANXA7, ELMOD3, ALG3, MRPS22, AZIN1, PUM2, NT5C2, SQSTM1, KANSL1L, LCP2, ZNF713, SLC39A8, DRC8, ZNF329, COQ8A, GALNT13
